Paper: PMC3871008
Source: Rummagene, which extracts columns of genes from supplementary tables. Genes are given as human symbols even where the study used another organism, and not in the table's order.

Column: 1471-2407-13-593-S2.xls-shWWOX-A_shWWOX-B_q_0_05_UPs-GeneName
Caption: off-target effects. The statistical analysis of the shWWOX-A and shWWOX-B gene expression profiles identified 3**2**  Additional file 2Microarray gene expression data and ChIP Enrichment Analysis data from WWOX-silenced MCF10 cells. Genes up- or down-regulated in WWOX-silenced cells and the ChEA data of predicted transcription factors affected by WWOX silencing  Click here for file
Genes (304): LRRC8C, NID2, MKI67, AADAT, AURKB, KRT6B, MAGOHB, KIF23, HNRNPDL, RBL1, CTPS1, GINS1, CKS2, EVA1A, H1-5, ODC1, NIPAL4, ADAM19, RACGAP1, ROBO4, H4C2, SPINK6, KIFC1, TICRR, LRAT, ADAMTS6, H3C4, H4C4, FAM167A, GRIK4, PRPS1, F3, POLE2, RUMY1, JPT1, PTTG1, POLA2, ITGA4, PLK1, CENPE, BMP2K, SMC2, CENPM, CAVIN3, CGAS, MMS22L, SKA1, ELAVL3, SH2D5, INF2, PCNA, KLF7, POLQ, CREB5, H4C3, PLK4, NAV3, FANCA, POLR3G, TAGLN, MICAL3, STIMATE, EPHA4, TMEM201, LHFPL6, WDR62, IL7R, RAD51, NRP1, MSANTD3, DCBLD2, NACC2, PLCXD2, ERCC6L, H2AC13, TUBB, CDCA3, PTHLH, CEP55, CD83, ANGPTL4, TMEM87A, PDLIM7, DSCC1, RFC3, CDKN3, HAS2, H1-1, ESX1, KIF11, ROR1, SMC4, PSMC3IP, LPL, RECQL5, HJURP, EXO1, FRMD5, DEPDC1B, TUBA1C, INCENP, PSRC1, DHFR, HS3ST2, CDC25A, PKMYT1, H1-3, BCL2L12, PTX3, POGLUT2, TUBB4B, CDCA7, FANCD2, HS3ST3A1, PEG10, HMGN2, DLGAP5, JAG1, ESCO2, VRK1, ICAM2, KIF4A, H2AZ1, SYT1, UBE2C, CENPI, DEPDC1, HAS3, TLR4, LOXL3, AKAP12, CIMIP2A, SH2D2A, H3C15, RBMY1B, POLA1, CBR3, KNL1, RRM2, PCSK9, ANO4, SCLT1, INHBA, TTK, E2F8, TOP2A, H3C10, CENPU, WWTR1, H2AX, MCM7, CCDC74B, AMIGO2, PIF1, GLDC, CEP78, BCCIP, PLD5, HMGB3, KPNA2, SIRAL2, UMODL1, SKA3, STAG3, H4C13, CENPA, P2RY2, KIF18A, ATAD5, CMTM7, KRT34, MSI2, HMMR, PLD6, ESPL1, TCOF1, NFE2L3, HDAC4, CLSPN, KIF15, PTGER4, H3C2, KBTBD8, XRCC2, GTSE1, FJX1, ARL13B, CDCA4, LRRC58, CCNA2, NDC80, SPOCD1, LSM6, MTFR2, NOP56, E2F7, ORC6, PRKCE, CENPO, ANLN, SHCBP1, BLM, CCDC18, BIRC5, TMEM158, DLC1, PRPS1L1, KIF20A, BUB1, CHRNA5, CD274, KDELR3, TUBA1A, CCNB1, SLC37A2, MCM10, SGO1, SMTN, ZBED2, STAMBPL1, ACAN, DENND5B, TUBA4A, KIF14, H2AC16, CDC45, TYMS, CDCA8, BRCA1, CENPW, ANP32E, KLHL7, PBK, PUS7, SACS, TEX30, MCM3, DNMT1, KIF20B, EIF5A2, POLR2D, LMNB1, CCNE2, SERPINE1, PTPRB, SPDL1, RAD51AP1, CDC20, TMPO, PDK3, TIPIN, TRDMT1, NECTIN1, KRT9, CDCA2, SRSF2, DZIP1L, COL11A1, AP1S3, RELT, NRGN, FAM111B, PPM1F, SIX1, SLC10A7, HMGA2, UPP1, KIF2C, SKP2, TROAP, FOSL1, SPAG5, TACC3, SLC8A1, RAD54B, TPX2, HNRNPA3, MYBL2, ASPM, KANK4, ARHGAP11B, CTSC, FST, CKAP2L, SPC25, ATAD3B, NCAPG2, COL4A1, SGO2, HELLS, DNM3, TRIP13, KRT38, CLCF1, GINS2, GINS4, PRC1, ZWILCH, UHRF1, TMEM156, PLPP4, CENPF, MCM6, EMG1

Column: 1471-2407-13-593-S2.xls-shWWOX-A_shWWOX-B_q_0_05_DOWN-GeneName
Genes (306): PACS2, NR3C2, FAM228B, NFATC4, AHNAK, FHIT, GAA, VIPR1, CPAMD8, ZBTB7C, SULT2B1, ZC3H6, PPFIBP2, H2BC12, CCNDBP1, FOS, STX19, CYP4Z1, CEACAM1, TLE2, SYCE3, DEFB1, EPB41L1, CAPN8, YPEL3, TFPI, PRODH, NUPR1, SAA2, SNX1, B3GALT4, PTPN22, S100A8, PPL, GLRX, BMF, SLC25A23, DRC10, MMP28, CD9, IFITM10, BCL6, PAQR6, ANKRD20A1, IFI44L, CBX7, EML2, CORO2A, CD164L2, DRAM2, SLC4A11, HOPX, DDAH2, CYP4F12, KLRC3, ALOX15B, CCN5, CRIP2, PDK4, SERPINA3, CSTA, MIMS2, SAP18, SLC16A4, FXYD3, NINL, TNXB, IFITM1, RARRES1, SUSD2, AQP3, RAB26, BEST2, PPP1R16B, TMPRSS13, SPON2, ADAMTS13, ELF3, PLEKHA6, SH3PXD2A, PCCA, AIF1L, SPTSSB, DLG3, CRTC1, CD14, PRR15L, TSC22D3, RAB15, HSD11B2, PHGDH, CWH43, ZNF750, TSTD1, BLNK, ZNF862, LPAR6, PLCD4, CD59, TNFSF10, LGALS3, CLDN8, TMC4, CASP1, CYP4B1, CLCA2, SMIM1, SPINK8, FAM43A, TMEM125, BCO2, LRRC26, TSHZ2, TMEM80, SGPP2, DEPTOR, MBD5, ENTPD8, SERPINA5, FOLR1, SYT17, TPD52L1, RAB11FIP4, GTF2IRD2, AZGP1, GRAMD1C, DDIT4L, ZBTB1, STAC2, CACFD1, ALDH3A1, PLAAT2, KLHL24, CYP4X1, SLC27A1, ZG16B, YBX2, SLC35E2B, ENDOV, TLR5, RASA4, TMEM45A, IGBP1, CDR2L, LETMD1, HGD, CNDP1, NOXA1, SELENOP, DUSP10, CD82, XKRX, UCN, ZBTB16, ANXA11, NALCN, TMEM217, VAMP5, ABLIM2, SAA1, FBXO32, SLPI, HPS5, CCNL2, FBP1, IL34, LIPK, MAOA, ASS1, TGM1, PLAC8, GDF15, S100A9, RETREG1, DCLK1, SACK1E, SPTSSA, EHF, MME, ERBB3, BST2, GABARAPL1, DHRS12, GRAMD4, MSLN, ACACB, PGPEP1, IFIT2, SYTL2, MUC21, SERF2, NOD2, DLG5, GBP2, LDAF1, ABCG1, SERHL2, RIOK3, RALGPS1, MTHFR, ALDH6A1, MAP2, PECAM1, PTCHD4, NR4A2, PLSCR4, N4BP2L2, RPS29, TMEM38A, SORBS2, BNIPL, RHBDL2, TMT1A, VTCN1, YPEL5, EEIG1, PNPLA7, UNC5B, KLRC4, ERBB2, KCNK5, WIPI1, CCDC146, LRATD1, BCL2L11, BEAN1, TPCN1, ITGB2, SLC67A1, ZNF219, TLE5, ST6GALNAC1, TRIM22, MB, SELENBP1, H2AC19, FAAH2, CUEDC1, KCNK15, ACSL1, RARRES2, SCNN1B, CYBRD1, FZD4, CDKN1C, PNRC1, NEIL1, TP53INP1, TMTC1, TMEM61, CIMAP1B, PPARA, CPD, CYP4F8, VSTM2L, FAM3D, BICDL2, PC, PADI2, TXNIP, CPE, CRAT, BBOX1, STAU2, KLHL30, ABCA6, MUC20, BBC3, GLUL, TCP11L2, THBS3, WFDC2, ROS1, ZNF519, RASSF5, GPRC5C, TRAPPC6A, LEMD1, LMBRD1, CCDC106, CPLX3, CALML5, TJP3, HSD11B1L, TIMP2, CTNNBIP1, PXMP4, SPRR3, YPEL2, CKB, CHMP1B, IMPA2, OPLAH, GCNT3, LYNX1, AKR1C1, LAPTM5, B4GALT5, CSGALNACT1, KLRC1, KCNK2, RORC, ATP6V1B1, H2AC6, SLC9A9, RHOV
